Paper: PMC10022691
Gene lists read by software from the paper's tables and supplementary files (Rummagene). Names were converted to human gene symbols, whatever the organism studied; row order is not kept.

Column: v1.xml-TABLE_2-Gene_symbol
Genes (6): ANXA2, B4GALNT2, CD46, CD59, CD9, PROCR
